Paper: PMC6537375
Source: Rummagene, which extracts columns of genes from supplementary tables. Genes are given as human symbols even where the study used another organism, and not in the table's order.

Column: 12881_2019_828_MOESM1_ESM.docx-0-Gene
Caption: exons with flanking at least 5 bp regulatory regions of five pathogenic HSAN genes (WNK**1**)  Table S1. Sequened genes in the HSAN panel. (DOCX 14 kb)
Genes (5): NTRK1 SPTLC1 NGF ELP1 WNK1
